Gene lists read by software from the paper's tables and supplementary files (Rummagene). Names were converted to human gene symbols, whatever the organism studied; row order is not kept.

Genes (207): ACSL1, ADAR, AGT, AIM2, APOBEC3B, APOBEC3G, APOL3, ATF3, ATF5, BAG1, BARD1, BCL7B, BLVRA, BRCA1, BRCA2, BST2, BUB1, C2, CACNA1A, CAD, CAMK2A, CASP1, CASP10, CASP5, CBR1, CCL13, CCL8, CCNA1, CCND2, CD2AP, CD38, CD4, CD69, CDC42EP1, CDK4, CDKN1A, CFB, CH25H, CHKA, CNTN6, COL3A1, CTSL, CXCL10, CXCL11, CXCL9, CYP2J2, DAB2, DEFB1, DLL1, DSC2, DUSP5, DUSP7, DYNLT1, DYSF, ECE1, EDN1, EIF2AK2, EIF2B1, ENPP2, EPB41, ETV4, F8, FAF1, FAS, FASLG, FGF1, FLNA, FTL, FUT4, GADD45B, GBP1, GBP2, GCH1, GCNT1, GLB1, GLS, GMPR, GPR161, GUK1, H2AC18, HBG2, HCAR3, HLA-DOA, HLA-DRB5, HS6ST1, HSP90AA1, IDO1, IFI16, IFI27, IFI35, IFI44, IFI44L, IFI6, IFIT1, IFITM1, IFITM2, IFITM3, IFNA2, IFNG, IFRD1, IGL, IKBKG, IL15, IL15RA, IL1RN, IL6, INPPL1, IRF2, IRF7, ISG15, ISG20, ITIH2, JAK2, JUP, KCNA3, KDELR2, KIF20B, KLF6, KPNB1, KRT8, LAG3, LAMP3, LAP3, LEPR, LGALS2, LGALS3BP, LGALS9, LMNB1, LMO2, LY6E, MAP2K5, MCL1, MED1, MGLL, MMP16, MNDA, MRPS15, MSR1, MX1, MX2, MYD88, NFE2L3, NKTR, NMI, NR3C1, NUB1, OAS1, OAS2, OAS3, OSBPL1A, PALM2AKAP2, PDGFB, PDGFRL, PGGT1B, PKD2, PLSCR1, PMAIP1, PML, PRKRA, PSMB9, PTCH1, RET, RGS1, RGS6, RPS9, SAT1, SCARB2, SERPING1, SIT1, SLAMF1, SOCS1, SP100, SP140, SPIB, STAP1, STAT1, STAT2, STX11, SUPT3H, SYN2, TAF5L, TAP1, TAP2, TARBP1, TCN2, TFDP2, TGM1, TLR3, TLR7, TNFRSF11A, TNFSF10, TNK2, TOR1B, TRA2B, TRD, TRIM21, TRIM34, TRIM38, UBE2L6, UBE3A, UNC93B1, USP18, VAMP5, WARS1, WT1, XAF1, ZNG1A
Column: 42003_2019_382_MOESM4_ESM.xlsx-Supplementary_Data_2-Data_S2_Induced_Transcripts_in_PBMC_by_IFN_Treatment_Waddel_et_al_2
Caption: collaborators was used to define the subtype of IFN in SLE patients (Supplementary Data **1**)  Supplementary Data 1–32

Genes (334): ACLY, ACSL1, ADAM19, ADAR, ADM, AFF3, AGT, AIM2, AKAP10, ALOX12, ALOX5, ANXA4, APOBEC3B, APOBEC3G, APOL3, ATF3, ATF5, ATM, BAG1, BAK1, BARD1, BCL11A, BCL7B, BGN, BLVRA, BLZF1, BRCA1, BRCA2, BST2, BUB1, C3AR1, CACNA1A, CAD, CALD1, CAMK2A, CAPN2, CASP1, CASP10, CASP5, CBR1, CCL13, CCL3L1, CCL4, CCL8, CCNA1, CCND2, CCR1, CCR5, CCRL2, CD163, CD164, CD2AP, CD38, CD4, CD59, CD69, CD72, CD86, CDK17, CDKN1A, CENPA, CENPE, CFB, CFLAR, CH25H, CHI3L2, CHKA, CISH, CKB, CNTN6, COL3A1, COX17, CSF2RB, CTSL, CXCL10, CXCL11, CXCL2, CXCL9, CYBB, CYP19A1, CYP2J2, DAB2, DEFA1, DEFB1, DHFR, DLL1, DMXL1, DNMT1, DRAP1, DSC2, DUSP5, DUSP7, DYNLT1, DYSF, E2F1, ECE1, EDN1, EGR1, EIF2AK2, EIF2B1, ELF1, ELF4, ENPP2, EPB41, ETV4, ETV6, F8, FAF1, FAS, FASLG, FBXW2, FCGR1A, FGF1, FLNA, FMR1, FPR2, FTL, FUT4, GADD45B, GBP1, GBP2, GCH1, GCNT1, GLS, GMPR, GPI, GPR161, GUK1, H2AC18, HBG2, HCAR3, HHEX, HK2, HLA-DOA, HS6ST1, HSP90AA1, HSPA1A, HSPA1L, IDO1, IFI16, IFI27, IFI35, IFI44, IFI6, IFIT1, IFITM1, IFITM2, IFITM3, IFNB1, IFNG, IFRD1, IGL, IKBKG, IL15, IL15RA, IL18BP, IL18R1, IL1RN, IL6, IL7, INPP5D, INPPL1, IRF1, IRF2, IRF4, IRF7, IRF9, ISG15, ISG20, ITGAL, ITGAX, JAK2, JCHAIN, JUP, KCNA3, KCNMB1, KDELR2, KLF2, KLF6, KPNB1, KRT8, LAG3, LAMP3, LANCL1, LAP3, LBR, LEPR, LGALS2, LGALS3BP, LGALS9, LGMN, LILRA1, LMNB1, LMO2, LTA, LTB4R, LY6E, LYN, MAP2K5, MAP3K8, MARCKS, MBNL1, MCL1, MED1, MEF2A, MGLL, MNDA, MRPS15, MS4A7, MSR1, MX1, MX2, MYD88, NAPSA, NCF1, NCOA2, NEBL, NEK4, NFE2L3, NKTR, NMI, NOTCH1, NR3C1, NR4A3, NUB1, OAS1, OAS2, OAS3, PALM2AKAP2, PAX5, PAX8, PDE4B, PDGFB, PDGFRL, PFKFB3, PFKP, PIM2, PKD2, PLEK, PLSCR1, PMAIP1, PML, PMS2, PPP2R2A, PRKAG1, PRKRA, PRKX, PSMB8, PSMB9, PTCH1, PTGER2, RALB, RASGRP1, RBBP6, RERE, RGS1, RGS6, RIN1, RIPK1, RIPK3, RIPOR2, RNF114, RPS6KA5, RPS9, RRBP1, SAT1, SCARB2, SDS, SELL, SERPIND1, SERPING1, SFTPB, SIDT2, SIT1, SLAMF1, SMO, SNX2, SOCS1, SOS1, SP100, SP140, SPIB, SPTA1, SPTLC2, SRRM2, SSB, STAP1, STAT1, STAT2, STX11, SUPT3H, TANK, TAP1, TAP2, TAPBP, TARBP1, TBX21, TCN2, TFDP2, TFF1, TGM1, THY1, TLR1, TLR3, TLR7, TNFAIP2, TNFRSF11A, TNFSF10, TNK2, TOR1B, TRA2B, TRD, TRG, TRIM21, TRIM34, TRIM38, TSPAN15, TXK, UBE2L6, UBE3A, UBQLN2, UNC93B1, USP15, USP18, USP25, USPL1, UVRAG, VAMP5, WARS1, WIPF1, WT1, XAF1, ZNF107, ZNG1A
Column: 42003_2019_382_MOESM4_ESM.xlsx-Supplementary_Data_2-Unnamed_1
Caption: collaborators was used to define the subtype of IFN in SLE patients (Supplementary Data **1**)  Supplementary Data 1–32

Genes (265): ABCB10, ACLY, ACSL1, ADAR, ADM, AGT, AIM2, AKAP10, ALOX12, ANXA4, APOBEC3B, APOBEC3G, APOL3, ATF3, ATF5, ATM, BAG1, BARD1, BCL11A, BCL7B, BLVRA, BLZF1, BRCA1, BRCA2, BRD4, BST2, C3AR1, CAD, CALD1, CAMK2A, CAPN2, CASK, CASP1, CASP10, CASP5, CBR1, CCL13, CCL3L1, CCL7, CCL8, CCNA1, CCND2, CCR1, CCR5, CCR7, CCRL2, CD164, CD2AP, CD38, CD4, CD47, CD59, CD69, CDKN1A, CENPE, CFB, CFLAR, CHKA, CKB, CNTN6, COL3A1, CSF2RB, CTSL, CXCL10, CXCL11, CXCL9, CYBB, CYP19A1, CYP2J2, DEFB1, DLL1, DSC2, DUSP5, DUSP7, DYNLT1, DYSF, E2F1, ECE1, EDN1, EGR1, EIF2AK2, EIF2B1, ENPP2, EPB41, ERCC4, ETV4, ETV6, F8, FAF1, FAS, FASLG, FCER1G, FGF1, FGF13, FGL2, FLNA, FMR1, FTL, FUT4, GADD45B, GBP1, GBP2, GCH1, GCNT1, GLB1, GLS, GMPR, GPR161, GSTM5, GUK1, H2AC18, HBG2, HHEX, HLA-DOA, HS6ST1, HSP90AA1, HSPA1A, IDO1, IFI16, IFI27, IFI35, IFI44, IFI6, IFIT1, IFITM1, IFITM2, IFITM3, IFNW1, IFRD1, IGL, IKBKG, IL15, IL15RA, IL18R1, IL1RN, IL6, IL7, INPPL1, IRF1, IRF2, IRF7, IRF8, ISG15, ISG20, ITIH2, JAK2, JCHAIN, JUP, KCNA3, KDELR2, KIF20B, KLF6, KPNB1, KRT8, LAG3, LAMP3, LAP3, LEPR, LGALS2, LGALS3BP, LGALS9, LMNB1, LMO2, LY6E, LYN, MAP2K5, MARCKS, MBNL1, MCL1, MED1, MEF2A, MGLL, MLF1, MMP16, MNDA, MRPS15, MS4A7, MSR1, MX1, MX2, MYD88, NCF1, NFE2L3, NKTR, NMI, NPTX1, NR3C1, NUB1, OAS1, OAS2, OAS3, OSBPL1A, PALM2AKAP2, PAX8, PDGFB, PDGFRL, PKD2, PLEK, PLSCR1, PMAIP1, PML, PPP2R2A, PRKAG1, PRKRA, PSMB9, PTCH1, PTGER2, RALB, RBBP6, RERE, RGS1, RGS6, RPS6KA5, SAT1, SCARB2, SDS, SELL, SERPIND1, SERPING1, SFT2D2, SIT1, SLC30A4, SOCS1, SOS1, SP100, SP140, SPIB, SRRM2, STAP1, STAT1, STAT2, STX11, SUPT3H, TAP1, TAP2, TARBP1, TBX21, TCN2, TFDP2, TFF1, TGM1, THY1, TLR3, TLR7, TNFAIP3, TNFRSF11A, TNFSF10, TNK2, TOR1B, TRA2B, TRD, TRIM21, TRIM34, TRIM38, UBE2C, UBE2L6, UNC93B1, USP18, USP25, WARS1, WIPF1, WT1, XAF1, ZNF107, ZNG1A
Column: 42003_2019_382_MOESM4_ESM.xlsx-Supplementary_Data_2-Unnamed_2
Caption: collaborators was used to define the subtype of IFN in SLE patients (Supplementary Data **1**)  Supplementary Data 1–32

Genes (110): ACLY, ACSL1, AIM2, AKAP10, APOL3, ATF3, ATM, C1QB, C4A, CALD1, CASP1, CASP10, CCL8, CCND2, CCR5, CD38, CDKN1A, CFB, CKB, CLEC10A, CPT1B, CSF2RB, CTNND2, CXCL10, CXCL11, CXCL9, CYBB, EDN1, EPB41, ETAA1, ETV4, F8, FAS, FBLN1, FBXL2, FCGR1A, FLII, GADD45B, GBP1, GBP2, GCH1, GCNT1, GLS, GSTM5, HBG2, HHEX, HP, ICAM1, IDO1, IFI27, IFI44, IFNG, IL15, IL15RA, IL18BP, IL1A, IL7, IRF1, IRF8, JAK2, JCHAIN, KLF2, LAP3, LIMK2, LMNB1, MMP25, MRPS15, MSR1, NET1, NIN, NKTR, NLRP1, NR3C1, OAS1, OAS3, P2RY13, PCDH9, PLA2G4C, PLEK, POLR2B, PSMB9, PTCH1, RALB, RGS1, SERPIND1, SERPING1, SFTPB, SLAMF1, SLC1A5, SOCS1, SP100, SPRY4, SRRM2, STAT1, STAT2, STX11, TAP1, TAP2, TBX21, TFF1, TNFAIP2, TNFSF10, UBD, UBE2C, UBE2L6, UBE3A, VAMP5, VSNL1, WARS1, XRN1
Column: 42003_2019_382_MOESM4_ESM.xlsx-Supplementary_Data_2-Unnamed_3
Caption: collaborators was used to define the subtype of IFN in SLE patients (Supplementary Data **1**)  Supplementary Data 1–32

Genes (52): ACLY, AKAP10, APOL3, BACH2, BRCA2, CALD1, CASK, CASP1, CCR5, CDKN3, CXCL10, CYBB, DEFA1, FASLG, FBXL2, FCER2, FCGR1A, GBP1, GBP2, GLS, GSTM5, GZMB, HHEX, HP, HSPA6, IFNG, IL16, IL18BP, IL18R1, IL1A, INPP5D, INSIG1, IRF1, KLF2, KRT8, LIMK1, LY75, MMP25, NIN, PCDH9, SELL, SERPIND1, SLAMF1, SOCS1, STAT1, TAP2, TBX21, TFF1, TNFAIP2, TNFAIP3, TNFSF10, TXK
Column: 42003_2019_382_MOESM4_ESM.xlsx-Supplementary_Data_2-Unnamed_4
Caption: collaborators was used to define the subtype of IFN in SLE patients (Supplementary Data **1**)  Supplementary Data 1–32

Genes (120): ACLY, ACSL1, AK3, AKAP10, AMPD3, APOL3, ARID3A, ARSL, ASAP1, B4GALT5, BCL2A1, BHLHE41, BHMT, BIRC3, BRCA1, CALD1, CASP1, CASP10, CCL15, CCL20, CCL23, CCL3L1, CD37, CD38, CD83, CDKN3, CKB, CR2, CTNND2, CXCL2, CXCL3, CXCL8, CYP27B1, DAB2, EBI3, EGR1, EGR2, EPB41, EREG, F3, FABP1, FBXL2, FCER2, FCGR2A, FLNA, G0S2, GBP1, GCH1, GJB2, GLS, GMIP, GP1BA, GRK3, HCAR3, HHEX, HOMER2, HP, ICAM1, IDO1, IKBKG, IL16, IL18, IL1A, IL1B, IL1RN, IL6, INHBA, INSIG1, ITGA6, KITLG, KLF1, KMO, LGALS3BP, MAP3K4, MARCKS, MGLL, MMP19, MN1, MRPS15, MSC, MTF1, MX1, NELL2, NFKB1, NFKB2, NFKBIA, NFKBIZ, NR3C1, OAS3, PDE4DIP, PDPN, PIAS4, PLAUR, PTGES, PTGS2, RELB, RPGR, RPS9, SDC4, SERPIND1, SFRP1, SH3BP5, SLAMF1, SLC30A4, SOD2, SPI1, SSPN, STAT4, TAF15, TAP2, TBX3, TFF1, TNF, TNFAIP2, TNFAIP3, TNFRSF11A, TRAF1, TYROBP, VEGFA, WT1
Column: 42003_2019_382_MOESM4_ESM.xlsx-Supplementary_Data_2-Unnamed_5
Caption: collaborators was used to define the subtype of IFN in SLE patients (Supplementary Data **1**)  Supplementary Data 1–32

Genes (199): ACSL1, ADAR, AGT, AIM2, APOBEC3B, APOBEC3G, APOL3, ATF3, ATF5, BAG1, BARD1, BCL7B, BLVRA, BRCA1, BRCA2, BST2, CAD, CAMK2A, CASP1, CASP10, CASP5, CBR1, CCL13, CCL7, CCL8, CCNA1, CCND2, CD2AP, CD38, CD4, CD69, CDKN1A, CFB, CHKA, CNTN6, COL3A1, CTSL, CXCL10, CXCL11, CXCL9, CXCR2, CYP2J2, DEFB1, DLL1, DSC2, DUSP5, DUSP7, DYNLT1, DYSF, ECE1, EDN1, EIF2AK2, EIF2B1, EIF4ENIF1, ENPP2, EPB41, ETV4, F8, FAF1, FAS, FASLG, FGF1, FLNA, FOXO1, FTL, FUT4, GADD45B, GBP1, GBP2, GCH1, GCNT1, GLS, GMPR, GPR161, GUK1, H2AC18, HBG2, HLA-DOA, HS6ST1, HSP90AA1, IDO1, IFI16, IFI27, IFI35, IFI44, IFI6, IFIT1, IFIT5, IFITM1, IFITM2, IFITM3, IFRD1, IGL, IKBKG, IL15, IL15RA, IL1RN, IL6, INPPL1, IRF2, IRF7, ISG15, ISG20, JAK2, JUP, KCNA3, KDELR2, KIF20B, KLF6, KPNB1, KRT8, LAG3, LAMP3, LAP3, LEPR, LGALS2, LGALS3BP, LGALS9, LGMN, LMNB1, LMO2, LY6E, MAP2K5, MCL1, MED1, MGLL, MNDA, MRPS15, MSR1, MX1, MX2, MYD88, NAMPT, NFE2L3, NKTR, NMI, NR3C1, NUB1, NUPR1, OAS1, OAS2, OAS3, PALM2AKAP2, PATJ, PDGFB, PDGFRL, PKD2, PLSCR1, PMAIP1, PML, PRKRA, PSMB9, PTCH1, RBCK1, RGS1, RGS6, RTP4, SAT1, SCARB2, SERPING1, SIT1, SOCS1, SP100, SP110, SP140, SPIB, ST3GAL5, STAP1, STAT1, STAT2, STX11, SUPT3H, TAP1, TAP2, TARBP1, TCN2, TFDP2, TGM1, TLR3, TLR7, TNFRSF11A, TNFSF10, TNK2, TOR1B, TRA2B, TRD, TRIM21, TRIM22, TRIM34, TRIM38, UBA7, UBE2L6, UBE2S, UNC93B1, USP18, WARS1, WT1, XAF1, ZNG1A
Column: 42003_2019_382_MOESM4_ESM.xlsx-Supplementary_Data_2-Overlap_of_Waddell2_et_al_Transcripts
Caption: collaborators was used to define the subtype of IFN in SLE patients (Supplementary Data **1**)  Supplementary Data 1–32

Genes (54): ACSL1, AIM2, APOL3, ATF3, CASP1, CASP10, CCL8, CCND2, CD38, CDKN1A, CFB, CXCL10, CXCL11, CXCL9, EDN1, EPB41, ETV4, F8, FAS, GADD45B, GBP1, GBP2, GCH1, GCNT1, GLS, HBG2, IDO1, IFI27, IFI44, IL15, IL15RA, JAK2, LAP3, LMNB1, MRPS15, MSR1, NKTR, NR3C1, OAS1, OAS3, PSMB9, PTCH1, RGS1, SERPING1, SOCS1, SP100, STAT1, STAT2, STX11, TAP1, TAP2, TNFSF10, UBE2L6, WARS1
Column: 42003_2019_382_MOESM4_ESM.xlsx-Supplementary_Data_2-Unnamed_7
Caption: collaborators was used to define the subtype of IFN in SLE patients (Supplementary Data **1**)  Supplementary Data 1–32

Genes (96): AASDHPPT, ABCA7, ABCG1, ABRAXAS2, ACO1, ACOX1, AKTIP, ANAPC10, APH1B, ARPC4, ASF1A, ATP6V0B, BRCA1, CARD16, CASP5, CCNA2, CD81, CDC34, COA8, CYP4F3, DGAT2, DGKD, DHX32, DLST, DOCK8, EEF2, EEF2K, EIF5, ENTREP3, FAM50A, FASTKD2, FCER1G, GID8, GYG1, HIC2, HMGN2, HNRNPC, HNRNPR, HPS5, IDH3B, KDM6B, KIAA0513, KRT10, LRATD2, MARCHF2, MCM7, MGAT1, MIB2, MIEF1, MIS12, MXD4, NCOA1, NDUFC1, NFKBIA, NMD3, NPC1, PAM16, PDLIM7, PFKFB4, PID1, PPP1R35, PRPF8, PSME3, RAB13, RABGAP1L, RASSF1, RBM4, RELB, RHOT1, RNF144A, RNF4, RPL15, SETX, SF3B4, SLC2A5, SLC43A3, SNTB1, SNX1, SPPL2A, SSR2, ST6GALNAC4, STAU1, TARBP1, TBC1D31, TMEM177, TPM3, TYW3, USB1, UTP23, WDR45, WDR82, YWHAE, ZC3H8, ZNF362, ZNF485, ZNF830
Column: 42003_2019_382_MOESM4_ESM.xlsx-Supplementary_Data_2-Random_Gr_1
Caption: collaborators was used to define the subtype of IFN in SLE patients (Supplementary Data **1**)  Supplementary Data 1–32

Genes (97): ABCA7, ACD, ACSL4, ACTA2, ACYP2, ALKBH2, ANAPC15, ARL2BP, ATOSB, ATP11B, AUH, BRIX1, CALML4, CCNA2, CEP41, CMKLR2, COLGALT1, CTRL, DDX1, DENND10, DENND2D, EXOSC1, FAM241A, FBXO21, FKBP4, GGA3, HIVEP2, HSCB, JADE1, KDSR, LARP4B, LILRB3, LRWD1, LYPLAL1, MAEA, MANBAL, MAP3K3, MCM7, MPO, MSL1, MYADM, NAMPT, NENF, NSA2, OLR1, OXCT1, PAOX, PEBP1, PELI1, PHF10, PHF5A, PI4KB, PKM, POGLUT1, PPP1R11, PRELID1, PSMC5, PSMD1, PSME3IP1, PTTG1IP, RAB32, RANGAP1, RAP2C, RBM10, RPS28, RPUSD1, SAP30L, SCLT1, SDR39U1, SECISBP2L, SH3YL1, SHISAL2A, SLC2A3, SLC2A4RG, SLC30A5, SLC3A2, SPAG9, SPOUT1, SPTBN4, SRSF4, STAT3, TARP, TMEM120A, TMEM14B, TMEM170B, TMEM8B, TNPO2, TRIB1, UBE2N, VDAC3, VKORC1, VPS51, ZDHHC19, ZNF275, ZNF3, ZNF485, ZNF493
Column: 42003_2019_382_MOESM4_ESM.xlsx-Supplementary_Data_2-Random_Gr2
Caption: collaborators was used to define the subtype of IFN in SLE patients (Supplementary Data **1**)  Supplementary Data 1–32

Genes (140): ACKR3, ACOD1, ADORA2B, AEN, AMBP, ARG1, ARG2, ARHGAP31, ASPA, B4GALT5, BCL3, BYSL, CA13, CAMKK2, CCL2, CCL3L3, CCL4, CCL7, CCRL2, CD14, CD207, CD86, CDC42EP2, CDKN1A, CDR2, CLEC4E, CLEC6A, COQ10B, CRYAA, CSTA, CTPS1, CXCL2, CXCL3, DNMT3L, DOT1L, DRAM1, DUSP16, EEF1E1, EPHA4, ETS2, EXOC3L4, F3, FAM20C, FCRL5, FFAR2, FMNL2, FPR2, GFPT1, GPR84, GRWD1, HBEGF, HCAR2, HEATR1, HIVEP3, HSPA1A, HSPA1B, ICAM1, ID1, IER3, IFI16, IKBKE, IL1A, IL1B, IL1RN, IL6, IRAK3, ITGA5, ITGAX, KPNA2, MAFF, MARCKSL1, MARCO, MEFV, MMP14, MT1A, MT2A, MYBPC2, NAB2, NOCT, NOP16, NOP2, NR1H3, NR4A1, OLR1, OSM, PDIA6, PHLDA1, PHLDB1, PIM1, POGK, PPRC1, PROK2, PTGES, PTGIR, PVR, RAB20, RAI14, RELB, RND1, RRP12, RRS1, SAA1, SCAMP1, SDC4, SERPINB2, SERPINE1, SHMT1, SLAMF8, SLC12A4, SLC15A3, SLC16A10, SLC20A1, SLC25A25, SLC25A33, SLC2A6, SLC39A14, SLC7A2, SLC7A5, SNX18, SOCS3, SOD2, SUSD6, TFEC, TFRC, TGM2, TIMM8A, TLNRD1, TLR2, TMA16, TNF, TNFAIP2, TNFAIP3, TNFSF14, TREM1, TREML4, TRIM13, TRMT61A, TXNRD1, URB2, ZNF503
Column: 42003_2019_382_MOESM4_ESM.xlsx-Supplementary_Data_2-IFNB1_ALTERNATIVE_PW_Increased_transcripts_from_Supplemental_Data_3_from_de_Weerd_20133_converted_from_mouse_to_human_gene_symbols
Caption: collaborators was used to define the subtype of IFN in SLE patients (Supplementary Data **1**)  Supplementary Data 1–32

Genes (198): ACOT9, ADA2, ADAP2, ADAR, AIM2, ANKFY1, APOBEC3B, APOBEC3D, APOL1, APOL2, APOL6, BATF2, BRCA2, BST2, C2, CAPN2, CASP1, CASP10, CCL2, CCL8, CCR1, CCRL2, CCSER1, CD300E, CD38, CD68, CDK17, CEACAM1, CHMP5, CISH, CMPK2, CMTR1, CNDP2, CNP, CSRNP1, CTSL, CXCL10, CYSLTR1, DACT1, DDX60, DHX58, DOCK4, DRAP1, DTX3L, DUSP5, EIF2AK2, ELF1, EPB41L3, EPSTI1, ETV7, FBXO39, FBXO44, FGD2, FMNL2, FMR1, FRMD3, GALM, GBP3, GBP4, GCH1, GIMAP8, GPRC5B, GRAMD1B, GTPBP1, GTPBP2, HERC5, HERC6, HESX1, HSH2D, IFI16, IFI27, IFI35, IFI44, IFI44L, IFI6, IFIH1, IFIT1, IFIT2, IFIT3, IFIT5, IFITM3, IL1RN, IRF5, IRF7, IRF9, ISG15, ISG20, JUP, KPNB1, LAMP3, LAP3, LGALS3BP, LGALS9, LGALS9C, LY6E, MAFB, MAP2K6, MERTK, MIA3, MOV10, MSR1, MT1HL1, MT2A, MX1, MX2, MYOF, NDC80, NEXN, NT5C3A, NUB1, OAS1, OAS2, OAS3, OASL, OR52K1, OR52K2, OTOF, PARP10, PARP11, PARP12, PARP9, PATL1, PGAP1, PI4K2B, PIK3AP1, PLSCR1, PML, PNPT1, PPM1K, PRKCE, PTP4A1, RAB8A, RASGEF1B, RHBDF2, RIGI, RIN2, RNF213, RSAD2, RTCB, RTP4, RUBCN, SAMD4A, SAMD9, SAMD9L, SAMHD1, SCARB2, SCIMP, SERPINB9, SERPING1, SETDB2, SHFL, SHISA5, SIGLEC1, SLFN12, SP100, SP110, SP140, SPATS2L, SPTLC2, STAT1, STAT2, TAP1, TAP2, TASL, TCN2, TDRD7, TENT5A, TIMM10, TIMM8A, TLR7, TMEM123, TMEM268, TMEM62, TNFSF10, TOR1B, TRAFD1, TRIB2, TRIM14, TRIM21, TRIM22, TRIM38, TRIM5, TRIM6, TYMP, UBE2L6, UBQLNL, UNC93B1, USP18, USP25, WARS1, XAF1, ZBP1, ZC3HAV1, ZCCHC2, ZFYVE26, ZNF496, ZNF684, ZNFX1
Column: 42003_2019_382_MOESM4_ESM.xlsx-Supplementary_Data_3-Data_S3_Interferome_V2_01_4_of_Induced_Transcripts_Listed_for_MS-IFNB1_and_HepC_IFNA2
Caption: collaborators was used to define the subtype of IFN in SLE patients (Supplementary Data **1**)  Supplementary Data 1–32

Genes (216): ACSL4, ACTA2, ADA2, ADAR, AIF1, ANXA5, AP1S2, APOL3, ARHGAP17, ATN1, BAG1, BBX, BCL2A1, BMAL1, BNIP3L, BST1, CAPN2, CAPZA1, CASP1, CBX4, CCL8, CCR1, CD14, CD164, CD86, CDC42, CEBPB, CETN3, CFP, CHORDC1, CHSY1, COL5A1, CREG1, CSF2RB, CST3, CTNND1, CTSC, CUL1, CYBB, CYLD, DAPP1, DECR1, DEK, DNAJB6, DRAP1, ELF4, ELMO1, EPSTI1, FAS, FASTKD4, FCER1G, FCGR1A, FKBP5, FPR1, FYB1, GBP1, GBP2, GCA, GCH1, GLRX, GLS, GLUL, GMPR, GNG10, GNG5, GRINA, GRN, GTPBP2, HBA1, HBB, HBG1, HLA-C, HLA-DOA, HLA-DQB1, HLA-DRB1, HLA-DRB5, HNRNPF, HNRNPU, HSBP1, HSPA8, IFI16, IFI30, IFI6, IFIT1, IFITM1, IFITM3, IFNGR2, INHBB, IRF8, IRF9, ISG15, ITGA3, ITGAM, ITM2B, JUND, JUP, KDELR2, KPNA6, KPNB1, KRT5, LCP2, LGALS9, LMO2, LPAR6, LPIN2, LYN, MAF, MAT2B, MED13, MGAT1, MNDA, MPP1, MS4A6A, MTHFD2, MX1, MX2, MYD88, MYOF, NCOA2, NMI, NRGN, NT5C3A, NUB1, OAS2, PARP4, PECAM1, PFDN6, PGGT1B, PHF11, PIM1, PLAAT4, PLEKHO1, PLIN3, POR, PPA1, PRKCD, PRPS2, PRSS2, PSMA2, PSMA4, PSMB8, PTK2B, RAB14, RAB31, RAB8B, RAD51, RALB, RB1, RHOG, RNASE2, RNF213, RNF44, S100A11, S100A12, S100A8, S100A9, SAMHD1, SAT1, SDCBP, SEC31A, SELL, SERPINB9, SETX, SF3B4, SLC18B1, SMC1A, SNX2, SNX6, SOCS3, SP100, SP110, SQOR, SRGN, SSB, STAT1, STAT2, STAT3, STX11, STX7, TAPBP, TFDP2, TGIF2, THEMIS2, TLR2, TM9SF2, TMEM123, TMSB10, TMX1, TNFAIP2, TNFSF10, TNFSF13B, TOB1, TOP1, TPP1, TRIM14, TRIM21, TRIM22, TRIM26, TSG101, TUBB1, UBE2J1, UBE2L6, VCAN, VMP1, WARS1, WBP2, WSB1, XRN1, YME1L1, ZEB2, ZFP36, ZFP36L1, ZKSCAN1, ZNF24, ZNFX1, ZNG1A
Column: 42003_2019_382_MOESM4_ESM.xlsx-Supplementary_Data_3-Unnamed_2
Caption: collaborators was used to define the subtype of IFN in SLE patients (Supplementary Data **1**)  Supplementary Data 1–32

Genes (172): ACOT9, ADAP2, ADAR, AIM2, ANKFY1, APOBEC3B, APOL1, APOL2, APOL6, BATF2, BRCA2, BST2, C2, CASP1, CASP10, CCL2, CCL8, CCR1, CCRL2, CD38, CDK17, CEACAM1, CHMP5, CMPK2, CNDP2, CNP, CSRNP1, CTSL, CXCL10, DDX60, DHX58, DRAP1, DTX3L, DUSP5, EIF2AK2, ELF1, EPSTI1, ETV7, FGD2, FMR1, FRMD3, GALM, GBP3, GBP4, GCH1, GIMAP8, GTPBP1, GTPBP2, HERC5, HERC6, HESX1, HSH2D, IFI16, IFI27, IFI35, IFI44, IFI44L, IFI6, IFIH1, IFIT1, IFIT2, IFIT3, IFIT5, IFITM3, IL1RN, IRF5, IRF7, IRF9, ISG15, ISG20, JUP, KPNB1, LAMP3, LAP3, LGALS3BP, LGALS9, LGALS9C, LY6E, MAFB, MAP2K6, MERTK, MIA3, MOV10, MSR1, MT1HL1, MT2A, MX1, MX2, MYOF, NEXN, NT5C3A, NUB1, OAS1, OAS2, OAS3, OASL, OTOF, PARP10, PARP11, PARP12, PARP9, PATL1, PGAP1, PI4K2B, PIK3AP1, PLSCR1, PML, PNPT1, PPM1K, PRKCE, PTP4A1, RAB8A, RASGEF1B, RIGI, RIN2, RNF213, RSAD2, RTCB, RTP4, SAMD4A, SAMD9, SAMD9L, SAMHD1, SCARB2, SCIMP, SERPINB9, SERPING1, SETDB2, SHFL, SHISA5, SIGLEC1, SLFN12, SP100, SP110, SP140, SPATS2L, SPTLC2, STAT1, STAT2, TAP1, TAP2, TASL, TCN2, TDRD7, TENT5A, TIMM10, TLR7, TMEM123, TMEM62, TNFSF10, TOR1B, TRAFD1, TRIB2, TRIM14, TRIM21, TRIM22, TRIM38, TRIM5, TYMP, UBE2L6, UBQLNL, UNC93B1, USP18, USP25, WARS1, XAF1, ZBP1, ZC3HAV1, ZCCHC2, ZFYVE26, ZNF684, ZNFX1
Column: 42003_2019_382_MOESM4_ESM.xlsx-Supplementary_Data_3-Unnamed_7
Caption: collaborators was used to define the subtype of IFN in SLE patients (Supplementary Data **1**)  Supplementary Data 1–32

Genes (124): ACSL4, ACTA2, ADAR, AIF1, AP1S2, APOL3, BAG1, BCL2A1, CASP1, CBX4, CCL8, CCR1, CD164, CD86, CETN3, CHSY1, CSF2RB, CST3, CTNND1, CTSC, CUL1, CYBB, CYLD, DAPP1, DEK, DRAP1, ELF4, EPSTI1, FAS, FCER1G, FPR1, GBP1, GBP2, GCA, GCH1, GLRX, GLS, GMPR, GNG10, GTPBP2, HLA-C, HLA-DRB1, IFI16, IFI6, IFIT1, IFITM1, IFITM3, IFNGR2, IRF8, IRF9, ISG15, ITGAM, JUP, KPNB1, LCP2, LGALS9, LMO2, LPAR6, LPIN2, LYN, MAF, MNDA, MS4A6A, MTHFD2, MX1, MX2, MYD88, MYOF, NMI, NRGN, NT5C3A, NUB1, OAS2, PECAM1, PHF11, PIM1, PLAAT4, POR, PPA1, PRPS2, PSMA2, PSMA4, PSMB8, RAB8B, RALB, RB1, RNF213, RNF44, S100A12, S100A8, S100A9, SAMHD1, SAT1, SELL, SERPINB9, SLC18B1, SNX6, SP100, SP110, SSB, STAT1, STAT2, STAT3, STX11, TAPBP, THEMIS2, TMEM123, TNFSF10, TNFSF13B, TOB1, TOP1, TPP1, TRIM14, TRIM21, TRIM22, TRIM26, UBE2L6, VCAN, WARS1, WSB1, XRN1, ZFP36, ZNFX1, ZNG1A
Column: 42003_2019_382_MOESM4_ESM.xlsx-Supplementary_Data_3-Unnamed_9
Caption: collaborators was used to define the subtype of IFN in SLE patients (Supplementary Data **1**)  Supplementary Data 1–32

Genes (15): CD14, CD300C, CD33, CD68, CLEC12A, CLEC4D, CLEC4E, FCGR1A, FCGR3B, LILRA5, LILRA6, LILRB2, LILRB3, OSCAR, SEMA4A
Column: 42003_2019_382_MOESM4_ESM.xlsx-Supplementary_Data_12-Data_S12_Gene_Symbols_for_GSVA_Enrichment_Cell_Type_and_Functional_Categories
Caption: collaborators was used to define the subtype of IFN in SLE patients (Supplementary Data **1**)  Supplementary Data 1–32

Genes (17): AZU1, CEACAM3, CEACAM4, CEACAM6, CEACAM8, CLEC5A, CTSG, DEFA4, ELANE, LCN2, LTF, MPO, OLFM4, OSM, RETN, RNASE3, S100A12
Column: 42003_2019_382_MOESM4_ESM.xlsx-Supplementary_Data_12-Unnamed_1
Caption: collaborators was used to define the subtype of IFN in SLE patients (Supplementary Data **1**)  Supplementary Data 1–32

Genes (19): ASPM, AURKA, AURKB, BRCA1, CCNB1, CCNB2, CCNE1, CDC20, CENPM, CEP55, E2F3, GINS2, MCM10, MCM2, MKI67, NCAPG, NDC80, PTTG1, TYMS
Column: 42003_2019_382_MOESM4_ESM.xlsx-Supplementary_Data_12-Unnamed_2
Caption: collaborators was used to define the subtype of IFN in SLE patients (Supplementary Data **1**)  Supplementary Data 1–32

Genes (24): CD2, CD7, CD8A, CD8B, CRTAM, GNLY, GZMA, GZMB, GZMK, GZMM, HCST, KIR2DL3, KIR3DL1, KIR3DL2, KLRB1, KLRC3, KLRC4, KLRD1, KLRF1, NKG7, NKTR, RASAL3, TIA1, TXK
Column: 42003_2019_382_MOESM4_ESM.xlsx-Supplementary_Data_12-Unnamed_4
Caption: collaborators was used to define the subtype of IFN in SLE patients (Supplementary Data **1**)  Supplementary Data 1–32

Genes (8): CLEC10A, CLEC12A, CLEC9A, CSF1R, IGIP, LILRA4, LY75, XCR1
Column: 42003_2019_382_MOESM4_ESM.xlsx-Supplementary_Data_12-Unnamed_5
Caption: collaborators was used to define the subtype of IFN in SLE patients (Supplementary Data **1**)  Supplementary Data 1–32

Genes (6): CLC, FOXP3, IKZF2, RUNX3, TIGIT, ZFP90
Column: 42003_2019_382_MOESM4_ESM.xlsx-Supplementary_Data_12-Unnamed_7
Caption: collaborators was used to define the subtype of IFN in SLE patients (Supplementary Data **1**)  Supplementary Data 1–32

Genes (16): CCR3, CD226, CD247, CD28, CD3D, CD3E, CD3G, CD4, CD5, CD8B, ETS1, GATA3, GRAP2, LEF1, NCOR2, SH2D1A
Column: 42003_2019_382_MOESM4_ESM.xlsx-Supplementary_Data_12-Unnamed_8
Caption: collaborators was used to define the subtype of IFN in SLE patients (Supplementary Data **1**)  Supplementary Data 1–32

Genes (8): CD160, CD244, CTLA4, HAVCR2, ICOS, KLRG1, LAG3, PDCD1
Column: 42003_2019_382_MOESM4_ESM.xlsx-Supplementary_Data_12-Unnamed_9
Caption: collaborators was used to define the subtype of IFN in SLE patients (Supplementary Data **1**)  Supplementary Data 1–32

Genes (12): CD69, EOMES, GZMB, GZMH, IFNG, IL2RB, PRF1, SGK1, TAGAP, TBX21, TFRC, ZNF683
Column: 42003_2019_382_MOESM4_ESM.xlsx-Supplementary_Data_12-Unnamed_10
Caption: collaborators was used to define the subtype of IFN in SLE patients (Supplementary Data **1**)  Supplementary Data 1–32

Genes (49): B4GALT3, BPNT2, CALR, CALU, CANX, CDS2, CHST12, CHST2, DERL1, DERL2, DNAJC3, EDEM2, EDEM3, EMC9, ERAP1, ERGIC2, ERO1A, EXT1, GALNT2, GOLT1B, HERPUD1, HYOU1, IER3IP1, KDELR2, LMAN2, LPGAT1, MAN1A1, MAN1A2, MANEA, MANF, MGAT2, MLEC, NUCB2, PDIA4, PDIA6, PIGK, POGLUT2, PPIB, RPN2, SEC24A, SEC24D, SEC61G, SPCS3, SSR1, SSR3, TRAM1, TRAM2, UGGT1, XBP1
Column: 42003_2019_382_MOESM4_ESM.xlsx-Supplementary_Data_12-Unnamed_11
Caption: collaborators was used to define the subtype of IFN in SLE patients (Supplementary Data **1**)  Supplementary Data 1–32

Genes (21): BANK1, BLK, BLNK, CD22, CD79A, CD79B, DAPP1, FCRL1, FCRL2, FCRL3, FCRLA, GON4L, GPR183, KLHL6, MS4A1, PAX5, PLCL2, SH3BP5, SIGLEC6, VPREB1, ZNF318
Column: 42003_2019_382_MOESM4_ESM.xlsx-Supplementary_Data_12-Unnamed_12
Caption: collaborators was used to define the subtype of IFN in SLE patients (Supplementary Data **1**)  Supplementary Data 1–32

Genes (196): ACOT9, ADA2, ADAP2, ADAR, AIM2, ANKFY1, APOBEC3B, APOBEC3D, APOL1, APOL2, APOL6, BATF2, BRCA2, BST2, C2, CAPN2, CASP1, CASP10, CCL2, CCL8, CCR1, CCRL2, CCSER1, CD300E, CD38, CDK17, CEACAM1, CHMP5, CISH, CMPK2, CMTR1, CNDP2, CNP, CSRNP1, CTSL, CXCL10, CYSLTR1, DACT1, DDX60, DHX58, DOCK4, DRAP1, DTX3L, DUSP5, EIF2AK2, ELF1, EPB41L3, EPSTI1, ETV7, FBXO39, FBXO44, FGD2, FMNL2, FMR1, FRMD3, GALM, GBP3, GBP4, GCH1, GIMAP8, GPRC5B, GRAMD1B, GTPBP1, GTPBP2, HERC5, HERC6, HESX1, HSH2D, IFI16, IFI27, IFI35, IFI44, IFI44L, IFI6, IFIH1, IFIT1, IFIT2, IFIT3, IFIT5, IFITM3, IL1RN, IRF5, IRF7, IRF9, ISG15, ISG20, JUP, KPNB1, LAMP3, LAP3, LGALS3BP, LGALS9, LGALS9C, LY6E, MAFB, MAP2K6, MERTK, MIA3, MOV10, MSR1, MT1HL1, MT2A, MX1, MX2, MYOF, NEXN, NT5C3A, NUB1, OAS1, OAS2, OAS3, OASL, OR52K1, OR52K2, OTOF, PARP10, PARP11, PARP12, PARP9, PATL1, PGAP1, PI4K2B, PIK3AP1, PLSCR1, PML, PNPT1, PPM1K, PRKCE, PTP4A1, RAB8A, RASGEF1B, RHBDF2, RIGI, RIN2, RNF213, RSAD2, RTCB, RTP4, RUBCN, SAMD4A, SAMD9, SAMD9L, SAMHD1, SCARB2, SCIMP, SERPINB9, SERPING1, SETDB2, SHFL, SHISA5, SIGLEC1, SLFN12, SP100, SP110, SP140, SPATS2L, SPTLC2, STAT1, STAT2, TAP1, TAP2, TASL, TCN2, TDRD7, TENT5A, TIMM10, TIMM8A, TLR7, TMEM123, TMEM268, TMEM62, TNFSF10, TOR1B, TRAFD1, TRIB2, TRIM14, TRIM21, TRIM22, TRIM38, TRIM5, TRIM6, TYMP, UBE2L6, UBQLNL, UNC93B1, USP18, USP25, WARS1, XAF1, ZBP1, ZC3HAV1, ZCCHC2, ZFYVE26, ZNF496, ZNF684, ZNFX1
Column: 42003_2019_382_MOESM4_ESM.xlsx-Supplementary_Data_16-Unnamed_1
Caption: collaborators was used to define the subtype of IFN in SLE patients (Supplementary Data **1**)  Supplementary Data 1–32

Genes (6): CD14, DAPP1, FCGR1A, KDELR1, S100A12, THEMIS2
Column: 42003_2019_382_MOESM4_ESM.xlsx-Supplementary_Data_16-Unnamed_2
Caption: collaborators was used to define the subtype of IFN in SLE patients (Supplementary Data **1**)  Supplementary Data 1–32

Genes (210): ACSL4, ACTA2, ADA2, ADAR, AIF1, ANXA5, AP1S2, APOL3, ARHGAP17, ATN1, BAG1, BBX, BCL2A1, BMAL1, BNIP3L, BST1, CAPN2, CAPZA1, CASP1, CBX4, CCL8, CCR1, CD164, CD86, CDC42, CEBPB, CETN3, CFP, CHORDC1, CHSY1, COL5A1, CREG1, CSF2RB, CST3, CTNND1, CTSC, CUL1, CYBB, CYLD, DECR1, DEK, DNAJB6, DRAP1, ELF4, ELMO1, EPSTI1, FAS, FASTKD4, FCER1G, FKBP5, FPR1, FYB1, GBP1, GBP2, GCA, GCH1, GLRX, GLS, GLUL, GMPR, GNG10, GNG5, GRINA, GRN, GTPBP2, HBA1, HBB, HBG1, HLA-C, HLA-DOA, HLA-DQB1, HLA-DRB1, HLA-DRB5, HNRNPF, HNRNPU, HSBP1, HSPA8, IFI16, IFI30, IFI6, IFIT1, IFITM1, IFITM3, IFNGR2, INHBB, IRF8, IRF9, ISG15, ITGA3, ITGAM, ITM2B, JUND, JUP, KPNA6, KPNB1, KRT5, LCP2, LGALS9, LMO2, LPAR6, LPIN2, LYN, MAF, MAT2B, MED13, MGAT1, MNDA, MPP1, MS4A6A, MTHFD2, MX1, MX2, MYD88, MYOF, NCOA2, NMI, NRGN, NT5C3A, NUB1, OAS2, PARP4, PECAM1, PFDN6, PGGT1B, PHF11, PIM1, PLAAT4, PLEKHO1, PLIN3, POR, PPA1, PRKCD, PRPS2, PRSS2, PSMA2, PSMA4, PSMB8, PTK2B, RAB14, RAB31, RAB8B, RAD51, RALB, RB1, RHOG, RNASE2, RNF213, RNF44, S100A11, S100A8, S100A9, SAMHD1, SAT1, SDCBP, SEC31A, SELL, SERPINB9, SETX, SF3B4, SLC18B1, SMC1A, SNX2, SNX6, SOCS3, SP100, SP110, SQOR, SRGN, SSB, STAT1, STAT2, STAT3, STX11, STX7, TAPBP, TFDP2, TGIF2, TLR2, TM9SF2, TMEM123, TMSB10, TMX1, TNFAIP2, TNFSF10, TNFSF13B, TOB1, TOP1, TPP1, TRIM14, TRIM21, TRIM22, TRIM26, TSG101, TUBB1, UBE2J1, UBE2L6, VCAN, VMP1, WARS1, WBP2, WSB1, XRN1, YME1L1, ZEB2, ZFP36, ZFP36L1, ZKSCAN1, ZNF24, ZNFX1, ZNG1A
Column: 42003_2019_382_MOESM4_ESM.xlsx-Supplementary_Data_16-Unnamed_3
Caption: collaborators was used to define the subtype of IFN in SLE patients (Supplementary Data **1**)  Supplementary Data 1–32

Genes (8): BRCA1, CD4, CD69, IFNG, IGL, KDELR2, LAG3, NKTR
Column: 42003_2019_382_MOESM4_ESM.xlsx-Supplementary_Data_16-Unnamed_4
Caption: collaborators was used to define the subtype of IFN in SLE patients (Supplementary Data **1**)  Supplementary Data 1–32

Paper: PMC6478921 (part 1 of 2)
